Paper: PMC11604901 (part 2 of 3)
Source: Rummagene, which extracts columns of genes from supplementary tables. Genes are given as human symbols even where the study used another organism, and not in the table's order.

Column: 13555_2024_1298_MOESM1_ESM.pdf-32-Unnamed_3
Genes (16): CBR1, HADHB, LY6D, MAP4, MYH9, NFIL3, NUCLEOLIN, PDIA3, PMEL, POLDIP2, PPA1, PPP2CA, PSMD7, SYPL1, TUBB6, VPS28

Column: 13555_2024_1298_MOESM1_ESM.pdf-32-Unnamed_5
Genes (18): MACF1, N4BP2L2, NDEL1, NGRN, RAB34, SBDS, SGK1, SMARCE1, SNRPB, SNX17, STOML2, SUMF2, TFG, TOX4, UQCR11, WDR83OS, ZFYVE21, ZNF706

Column: 13555_2024_1298_MOESM1_ESM.pdf-33-Unnamed_3
Genes (28): ATP5F1C, CDH1, COL12A1, CRYAB, CSTB, DDR2, FKBP9, GLTP, HERPUD1, LAMA4, LGALS7B, MATR3, MRPS18B, NCOA4, NEDD8, PSMB5, PSMD10, RAB7A, RBM4, RTF2, SELENOM, SLC31A2, SLC37A2, SLPI, TCF25, USP17L1, VDAC3, VPS29

Column: 13555_2024_1298_MOESM1_ESM.pdf-33-Unnamed_5
Genes (31): ANXA4, APEX1, ARPC1A, ATP5PD, ATP6V1B2, BCKDK, CMTM6, COPA, CRIP2, DARS1, ECH1, FLG2, FLNB, GANAB, HNRNPDL, HNRNPH1, KIF5B, MFSD1, MGAT1, MMADHC, MYCBP2, NDUFA10, NUCB1, PCBP1, RNASEK, RPS26, SDHA, SPCS1, TAP1, TMEM43, TRMT112

Column: 13555_2024_1298_MOESM1_ESM.pdf-34-Unnamed_3
Genes (19): ACSL1, ACTR1A, ATF4, ATP5MG, CDK4, CHCHD2, EPAS1, MBNL1, PLS3, PPP2R2B, PRDX3, PRXL2A, SEC13, TGFBI, TOB1, TUBA4A, UBA1, UQCRQ, WASF2

Column: 13555_2024_1298_MOESM1_ESM.pdf-34-Unnamed_5
Genes (18): AK2, C1QBP, CAP1, CHURC1, EFNA1, FBXO7, IP6K2, JAK1, KARS1, KRT10, LDHB, MYD88, OPTN, PHGDH, PSMD13, TSC22D1, VMP1, VTA1

Column: 13555_2024_1298_MOESM1_ESM.pdf-35-Unnamed_3
Genes (28): CALML3, CALR, CLCA2, COX7C, CSTA, DDX39B, EFCAB14, EIF3G, FBXL5, GABARAPL2, GLO1, GSTK1, HEXB, HNRNPA2B1, HSD17B10, KCNJ15, LDAF1, LGMN, MPZL1, MSN, OLFML3, PSMB2, PSMC2, SEPTIN7, SNX10, SPINK5, TMEM147, TXN

Column: 13555_2024_1298_MOESM1_ESM.pdf-35-Unnamed_5
Genes (30): CASP4, CCT6A, COX7A2L, DIO2, EFEMP1, ERCC1, FAM120B, HSPA9, KLHDC3, MOB1A, MPV17L, MT1X, NAPA, PCMT1, PEPD, PGD, RNF141, RRAGA, RTRAF, SERP1, SON, SPTAN1, TGFBR3, TMEM109, TRAM1, TSG101, TSPAN14, TUBB2A, XG, ZDHHC9

Column: 13555_2024_1298_MOESM1_ESM.pdf-36-Unnamed_3
Genes (14): ARL2, CD55, CLDN4, H2AZ1, HSPB7, OAZ2, PNRC2, PSMD2, PUF60, SERPINB5, SNX18, SSR4, TPSB2, VKORC1

Column: 13555_2024_1298_MOESM1_ESM.pdf-36-Unnamed_5
Genes (20): ATG3, BSCL2, CAPRIN1, CAPZA2, CCT2, COX8A, DMPK, EDF1, FDPS, G3BP1, KDSR, KRTDAP, NAP1L1, OST4, PTPRF, RBBP4, STT3A, TMEM134, TPPP3, ZFAND6

Column: 13555_2024_1298_MOESM1_ESM.pdf-37-Unnamed_3
Genes (26): ALDH9A1, ANAPC16, ANKRD6, ANXA11, CDC37, COX6A1, CREG1, CTNNA1, EZR, HACL2, HMGN1, M6PR, NELFE, NYAP1, PPL, PRSS8, PSMB3, RAB2A, RER1, SCEL, SCP2, SF3B1, STARD7, THY1, TMBIM4, VTI1B

Column: 13555_2024_1298_MOESM1_ESM.pdf-37-Unnamed_5
Genes (29): AK3, AP3S1, BUD23, CCT8, CD82, DECR1, EIF3M, ELOB, GPX3, IDH3B, IDS, ITGB1BP1, KMT2E, MAGED2, OAT, OTUB1, PAIP2, POMP, PRKAR1A, PSMD11, PSMD14, SH3GLB1, SRSF7, STRAP, TAX1BP3, TMCO1, TMEM254, UBE2V1, VAMP3

Column: 13555_2024_1298_MOESM1_ESM.pdf-38-Unnamed_1
Genes (18): ADNP2, AK2, ATP1B3, C11orf58, CAV1, COMT, CTSA, DCT, DNAJB6, FAM32A, FCGRT, HSD17B10, LUC7L, MYLK, PICK1, RNF43, RTF2, VDAC3

Column: 13555_2024_1298_MOESM1_ESM.pdf-38-Unnamed_3
Genes (18): C3, COX7A2, DDB1, DDX1, DGAT2, LAIR1, LEPROT, LYPLA1, MRPS6, PHB1, PHB2, PRSS58, RBAK, SBSN, SLC25A42, SMOC2, SSR2, UQCRFS1

Column: 13555_2024_1298_MOESM1_ESM.pdf-38-Unnamed_5
Genes (21): AKR1A1, ARPC4, ATP5IF1, CCNDBP1, COMMD3, CRIP1, GNAS, IFNGR1, LAD1, MEA1, NDUFS5, NUDC, PRKDC, RAB25, SLC44A2, SRSF2, SUMO1, TMEM205, UBL5, UBXN1, ZDHHC3

Column: 13555_2024_1298_MOESM1_ESM.pdf-39-Unnamed_1
Genes (28): AASDH, AKR1A1, AMMECR1L, ASPHD2, ATRAID, CC2D1B, DHX9, DQX1, DST, FAU, FBRS, FCSK, FIG4, HMGA1, IFITM3, IL36G, LPP, MBOAT7, NDUFB9, NINJ1, SERP1, SLC5A9, SOD1, TGM3, TIMELESS, TPT1, WNT5B, ZNF706

Column: 13555_2024_1298_MOESM1_ESM.pdf-39-Unnamed_3
Genes (23): DGAT1, ITGA7, MACF1, N4BP2L2, NDEL1, NDUFA10, NGRN, NRDC, RAB34, SBDS, SGK1, SMARCE1, SNRPB, SNX17, STOML2, SUMF2, TFG, TOX4, UQCR11, VLDLR, WDR83OS, ZFYVE21, ZNF706

Column: 13555_2024_1298_MOESM1_ESM.pdf-39-Unnamed_5
Genes (28): ACKR1, ASPH, BECN1, CCT5, CDC123, CHMP1B, CYCS, DYNC1H1, EIF2S3, EMC3, GDE1, GPX1, HARS1, HEXA, IFI30, INPP5K, KIAA1191, PLIN2, RBM39, RPL28, RPS21, SEC22B, SRSF6, TMA7, TNRC6B, TUG1, WDR45, YME1L1

Column: 13555_2024_1298_MOESM1_ESM.pdf-40-Unnamed_1
Genes (19): CLK2, FUBP1, GRAMD2A, HINT1, IST1, MEGF11, MSH5, MT-CO2, PDZD7, PSCA, RPL12, RPL13, RPS17, SSR2, TAF3, ZNF273, ZNF286A, ZNF418, ZNF646

Column: 13555_2024_1298_MOESM1_ESM.pdf-40-Unnamed_3
Genes (20): ANXA4, APEX1, ARPC1A, ATP5PD, BCKDK, CALCOCO1, CMTM6, COL4A4, FLNB, GANAB, MMADHC, MYCBP2, NUCB1, NXN, PCBP1, RNASEK, RPS26, SDHA, TACSTD2, TRMT112

Column: 13555_2024_1298_MOESM1_ESM.pdf-40-Unnamed_5
Genes (21): ATP6V1G1, CCNG1, COPS6, CYB5B, DLD, FIS1, ID2, INTS10, IVNS1ABP, MPZL3, NDFIP2, PDK3, PRPF6, RAF1, RNF10, SFT2D2, SFXN3, SLC29A1, TXLNA, UBE2N, ZKSCAN1

Column: 13555_2024_1298_MOESM1_ESM.pdf-41-Unnamed_1
Genes (17): ACAD11, ALDH3A2, ARPC1A, ARPC4-TTLL3, BRK1, CASTOR2, DNAJB1, LCAT, MT-ND4L, NFKBIA, PTGES3, PTK2B, SRFBP1, TUBGCP6, UBA52, WNK1, ZBED8L

Column: 13555_2024_1298_MOESM1_ESM.pdf-41-Unnamed_3
Genes (23): ATP6V1B2, COPA, CRIP2, DARS1, DSC3, ECH1, FLG2, HNRNPDL, HNRNPH1, KIF5B, KLK5, KRT10, KRT23, KRT80, LY6G6C, MFSD1, MGAT1, PRELP, RARG, SFMBT2, SPCS1, TAP1, TMEM43

Column: 13555_2024_1298_MOESM1_ESM.pdf-41-Unnamed_5
Genes (27): BLVRB, BSDC1, CD46, CORO1C, DGCR6L, FKBP5, GLRX, GM2A, GOLGA7, GSTA4, HSPD1, MTCH2, NDST1, NPM3, NSFL1C, PDCD6, PSMD6, PSMF1, RPS6KB2, SUB1, SUCLG1, TM7SF2, TMED9, TOLLIP, UROD, ZFAND5, ZNF292

Column: 13555_2024_1298_MOESM1_ESM.pdf-42-Unnamed_1
Genes (20): CASP2, COPE, EMC4, FCGR3B, KCTD11, MAP1S, NDRG2, PFAS, PITPNM3, PLEKHG4, PSMB3, PXK, RPL10A, RPLP0, RPLP2, RPS6, TIE1, TPSAB1, ZNF106, ZNF703

Column: 13555_2024_1298_MOESM1_ESM.pdf-42-Unnamed_3
Genes (18): ARG1, C1QBP, CHURC1, CNP, COL17A1, DTNA, FBXO7, FOXL2, IER5, KARS1, MYD88, PHGDH, PLN, PSMD13, SEL1L3, SPINK13, VMP1, WNT5A

Column: 13555_2024_1298_MOESM1_ESM.pdf-42-Unnamed_5
Genes (23): ACAA1, AKAP13, CLTB, COPZ1, DNAJC8, EIF1AX, GRHPR, H2AJ, HPGD, IFITM1, KLF10, MAL2, MAPK1IP1L, NDUFA1, NDUFB4, NDUFB7, NDUFS8, RAB6A, SELENOT, TARDBP, TM4SF1, TOMM20, VMA22

Column: 13555_2024_1298_MOESM1_ESM.pdf-43-Unnamed_1
Genes (23): CEP44, CORO7, CREG1, CRTC1, CSNK1A1, CTSC, GGCT, GRN, JARID2, LAMP2, NBPF8, PAK6, PEF1, PLIN3, RBM8A, RNF123, RPS25, TFIP11, TM7SF2, TMBIM1, TRAPPC2, TRERF1, WDR62

Column: 13555_2024_1298_MOESM1_ESM.pdf-43-Unnamed_3
Genes (24): ACACB, AK2, AURKA, CAP1, CCT6A, CIAO1, EFNA1, FAXDC2, INHBA, IP6K2, JAK1, LDHB, LRP3, MT1X, NAPA, OPTN, PEPD, RAB10, SON, TMEM109, TSC22D1, TSPAN14, TUBB2A, VTA1

Column: 13555_2024_1298_MOESM1_ESM.pdf-43-Unnamed_5
Genes (26): ACP1, ANTXR1, ARHGDIB, BLCAP, CAPNS2, CCT4, CKB, CNOT7, CPNE1, ECHS1, LAP3, LONP2, NDUFV2, NUCKS1, PDHB, PSMA4, RAB14, RAB5A, RNF19A, RPL7L1, RSU1, RTN4, SCPEP1, SLC25A11, SPCS2, UBR4

Column: 13555_2024_1298_MOESM1_ESM.pdf-44-Unnamed_1
Genes (24): ABCG1, COL21A1, CSTB, DPH1, EIF2S3, EIF4H, GPNMB, LNX1, LPIN3, LUM, MAP1LC3B, MAPKBP1, MIDEAS, NCAPH, NUAK2, RNGTT, RPL23, RPS12, RPS13, RPS3, SBNO2, TBC1D2, TGFBI, ZNF385A

Column: 13555_2024_1298_MOESM1_ESM.pdf-44-Unnamed_3
Genes (19): ANXA8, CASP4, CAVIN3, COX7A2L, DIO2, DSG1, ERCC1, FAM120B, HSPA9, MPV17L, PCMT1, PGD, POSTN, RRAGA, SPTAN1, TGFBR3, TRAM1, XG, ZDHHC9

Column: 13555_2024_1298_MOESM1_ESM.pdf-44-Unnamed_5
Genes (24): ADAR, APEH, ARF6, ARL4A, ARL8B, ATXN10, AUP1, BUB3, CDS2, CLDND1, ETFA, NDUFS7, NHP2, PON2, RNF149, SF3B3, SKIC8, SQOR, SSU72, TBL1XR1, TIMM23, USP9X, VAMP8, YIPF3

Column: 13555_2024_1298_MOESM1_ESM.pdf-45-Unnamed_1
Genes (20): ABLIM2, ACADVL, ATP5IF1, BLOC1S3, BMS1, COXFA4, DENND4B, DGAT2, KLHDC1, NFKBID, RPL24, RPL36A, RPS19, RPS28, RPS4X, SNRPB, SREBF2, TAF15, WDHD1, ZNF439

Column: 13555_2024_1298_MOESM1_ESM.pdf-45-Unnamed_3
Genes (24): ASPRV1, ATG3, BSCL2, CAPRIN1, CHN1, COX8A, EFEMP1, FAM161A, FDPS, G3BP1, KLHDC3, LHFPL6, MOB1A, NAP1L1, RBBP4, RNF141, RTRAF, SERP1, SLC1A5, SLC5A3, STT3A, TMEM134, TPPP3, TSG101

Column: 13555_2024_1298_MOESM1_ESM.pdf-45-Unnamed_5
Genes (22): ABI1, ADRM1, ASB2, BCLAF1, BNIP2, BZW2, C9orf78, CAPZB, EMC7, ENDOD1, HUWE1, MICOS10, MRPL15, PTDSS1, RBPJ, RDH11, RNPS1, TMED4, TMEM179B, TSPYL1, WDR45B, ZNF319

Column: 13555_2024_1298_MOESM1_ESM.pdf-46-Unnamed_1
Genes (25): ABAT, ALOX5, APLP2, CAPN15, CCN1, CD164, CLTC, COX6C, DENND1A, DNM2, HNRNPF, INTS13, JUN, LIG3, MCM6, NHSL1, NPIPB3, RAPGEFL1, RPL11, RPL22, RPL29, SPATA2L, TRIM66, TTC3, ZNF813

Column: 13555_2024_1298_MOESM1_ESM.pdf-46-Unnamed_3
Genes (21): ARPC1B, CAPZA2, CCT2, DMGDH, DMPK, EDF1, IL1RN, KCTD10, KDSR, KRTDAP, OST4, PAPPA, PDE7B, PTPRF, RGS16, SBSPON, SRPRA, SRSF7, STAT3, TYRP1, ZFAND6

Column: 13555_2024_1298_MOESM1_ESM.pdf-47-Unnamed_1
Genes (18): ABO, AKAP8L, CEP104, EGFR, ESPN, EVC, FBLN1, GCOM1, MDH1B, MRI1, MRPS18B, NUPR1, RNASEK, RPS5, TSPAN9, USP20, VSIG10L, ZNF284

Column: 13555_2024_1298_MOESM1_ESM.pdf-47-Unnamed_3
Genes (23): AK3, AP3S1, BUD23, CCN2, CD82, CENPL, EIF3M, EPHB6, GPX3, HK1, ITGB1BP1, MAGED2, OAT, OTUB1, POMP, PPP1R14A, PSMD14, SCARB2, SH3GLB1, STRAP, TMEM254, TMEM64, VAMP3

Column: 13555_2024_1298_MOESM1_ESM.pdf-48-Unnamed_1
Genes (19): ACAP1, ALDH9A1, ARSF, ATP13A4, ATP6V0E1, C5, CYTIP, DMXL2, FHL1, IDH3B, IRF7, LRRK2, NEDD1, RBBP8NL, RPS11, RPS23, SPDYE17, TXN, ZNF10

Column: 13555_2024_1298_MOESM1_ESM.pdf-48-Unnamed_3
Genes (21): AKR1A1, CCT8, CRLS1, CST6, DECR1, ELOB, GALNT11, IDH3B, IDS, KLK7, KMT2E, MEA1, NUDC, PAIP2, PRKAR1A, PSMD11, SLC2A2, TAX1BP3, TMCO1, UBE2V1, UBL5

Column: 13555_2024_1298_MOESM1_ESM.pdf-49-Unnamed_1
Genes (22): CNTNAP3, ERP29, HBP1, HDAC10, ISY1-RAB43, KARS1, KLF6, LIG1, LMF2, MICALL1, MMP2, PPP2R1A, PSMD13, RAB18, RAB2A, RAPGEF3, RPS20, SEC23A, SRCAP, STK10, TACC3, ZFAND6

Column: 13555_2024_1298_MOESM1_ESM.pdf-49-Unnamed_3
Genes (21): ATP5IF1, COMMD3, CRIP1, DPYSL2, GNAS, IFNGR1, IL6ST, INPPL1, LAD1, LYPD3, NDUFS5, PHLDA3, PRKDC, RAB25, SLC44A2, SRSF2, TMEM205, TNN, TTBK2, UBXN1, ZDHHC3

Column: 13555_2024_1298_MOESM1_ESM.pdf-50-Unnamed_1
Genes (27): ACBD5, ANXA7, ATF4, ATP6V1G1, BCL9, CAMSAP1, CAMTA2, DHCR24, FCHO1, FOXN1, GORASP1, GRHL1, INO80, MTCH2, OAS3, PCMT1, PIGT, POLR1G, RFX1, RPL35, RXFP2, SEC14L1, SLC27A1, SMNDC1, SRSF7, SSR1, TRIM62

Column: 13555_2024_1298_MOESM1_ESM.pdf-50-Unnamed_3
Genes (23): ADRA2A, ALDH3B2, ARPC4, BECN1, CCNDBP1, CCT5, CDC123, EIF2S3, HEXA, MNMIP1, MYO1C, PIK3IP1, PLIN2, PLK2, PRKAR2B, RBM39, RPS21, SLIT3, SRSF6, SUMO1, TMTC1, TNRC6B, YME1L1

Column: 13555_2024_1298_MOESM1_ESM.pdf-51-Unnamed_1
Genes (22): ARL6IP5, ATP6V1C2, AZGP1, BAHD1, CAPN5, CYB5R1, DIS3L2, FRAS1, GALNT6, PDIA6, PRDX3, PRIMPOL, RPL13A, RPL26, RPL27A, RPL32, RPL37, RPL9, RPS3A, SEC13, SLC39A2, TBC1D24

Column: 13555_2024_1298_MOESM1_ESM.pdf-51-Unnamed_3
Genes (18): ACKR1, CHMP1B, CYCS, DYNC1H1, GDE1, HARS1, IFI30, INPP5K, KIAA1191, NUTF2, NXPE3, PAGE2, RPL28, SEC22B, TEAD2, TMA7, TUG1, WDR45

Column: 13555_2024_1298_MOESM1_ESM.pdf-52-Unnamed_1
Genes (27): ADCY6, APLF, BTBD9, CFD, CNGA1, CSGALNACT2, FAAP100, FBXO34, GAL3ST4, GNG12, KMT5A, NGRN, PFKFB3, PHB1, PTGER4, RPL35A, RPL37A, RSL1D1, SLC22A5, SLC9A8, SPTBN2, TCAF2, TMEM134, TUBB6, UGT3A2, ZNF623, ZSCAN25

Column: 13555_2024_1298_MOESM1_ESM.pdf-52-Unnamed_3
Genes (25): ASPH, ATP6V1G1, COPS6, CYB5B, DLD, EMC3, FIS1, GPX1, HNRNPH2, ID2, INTS10, IVNS1ABP, LY6E, MPZL3, NDFIP2, PDK3, PRPF6, PTPN9, RAF1, SFT2D2, SLC29A1, SRF, TSKU, TXLNA, UBE2N

Column: 13555_2024_1298_MOESM1_ESM.pdf-53-Unnamed_3
Genes (18): CAV2, CCNG1, CTSV, DGCR6L, FKBP5, GM2A, JUP, MMP24OS, MTCH2, NPM3, NSFL1C, PKP1, PLPBP, PSMD6, RNF10, SFXN3, SRPX2, ZKSCAN1

Column: 13555_2024_1298_MOESM1_ESM.pdf-54-Unnamed_1
Genes (24): ATXN7L3, CAPZA2, CDH12, HOXB6, LAMB4, MAML3, MYBBP1A, NEK3, NFIB, PAIP2, PSMA4, RPL30, SFRP2, SLC8B1, SMCR8, SPECC1L, STOML2, TCF4, TEP1, TTC23, TUT7, TVP23C-CDRT4, XRCC6, ZNF207

Column: 13555_2024_1298_MOESM1_ESM.pdf-54-Unnamed_3
Genes (21): BLVRB, CD46, CORO1C, GOLGA7, GSTA4, HSPD1, MMACHC, MVP, NARF, NDST1, PSMF1, RCVRN, RPS6KB2, SCARA5, SUCLG1, TAS2R14, TM7SF2, TMED9, TOLLIP, UROD, ZNF292

Column: 13555_2024_1298_MOESM1_ESM.pdf-55-Unnamed_1
Genes (16): CDC42BPG, DHRS3, DTD2, EIF4EBP2, ISCU, IVL, LRRC8E, NDUFA13, NFIA, NONO, PHB2, PKD1, SBDS, SNU13, SYPL1, TMSB15B

Column: 13555_2024_1298_MOESM1_ESM.pdf-55-Unnamed_3
Genes (16): ADAMTSL1, BSDC1, DTNB, GLRX, GPR108, IFITM1, MAPK1IP1L, MYL9, NDUFA1, PDCD6, RAB6A, SELENOT, SUB1, TARDBP, VMA22, ZFAND5

Column: 13555_2024_1298_MOESM1_ESM.pdf-56-Unnamed_1
Genes (24): ANKRD36, CHI3L1, DTL, ERCC1, GPAA1, HYAL1, IQCN, KLF5, MAP3K9, NAA40, NPC2, PRCP, PSMD7, RNF180, RPL38, RPLP1, RPS15A, SH3BGRL, SHQ1, UHRF1, XRCC5, ZFP3, ZNF529, ZNF687

Column: 13555_2024_1298_MOESM1_ESM.pdf-56-Unnamed_3
Genes (26): ACAA1, AKAP13, CLTB, COPZ1, DAB2, DNAJC8, EIF1AX, EIF4G1, GRHPR, H2AJ, HPGD, IDE, KLF10, KLHL2, LRP10, MTSS2, NDUFB4, NDUFB7, NDUFS8, NIPSNAP2, PPIC, SCD, SGO2, SLC2A11, TOMM20, VGF

Column: 13555_2024_1298_MOESM1_ESM.pdf-57-Unnamed_1
Genes (16): ABHD17B, AQP9, CACNB1, CNTRL, COX5B, ITGA4, NDUFV2, OPLAH, PFDN5, PLB1, POLR2E, RPL10, SLC3A2, TMC6, VPS4B, YPEL5

Column: 13555_2024_1298_MOESM1_ESM.pdf-57-Unnamed_3
Genes (14): CKB, CLIC4, LAMB2, LONP2, MAL2, NUCKS1, PSMA4, RAB5A, RPL7L1, RSU1, RTN4, SLC25A11, TAPBP, TM4SF1

Column: 13555_2024_1298_MOESM1_ESM.pdf-58-Unnamed_1
Genes (28): ABCA3, ANGPTL1, ANO9, ARHGAP23, AS3MT, CAST, CCT8, CES2, CLIP4, DDTL, DECR1, ENO3, F3, FAT2, GLRX, LMNA, MORC2, PSORS1C1, ROBO3, SHPK, SMG9, SMPD3, SNX24, TAF6L, TJAP1, TSLIG2, USP2, ZNF490

Column: 13555_2024_1298_MOESM1_ESM.pdf-58-Unnamed_3
Genes (25): ACP1, ANTXR1, APEH, ARHGDIB, BLCAP, CAPNS2, CCT4, CNOT7, CPNE1, CPQ, DDIT4, ECHS1, HPS1, LAP3, MIMS2, NDFIP1, NDUFV2, NR2F6, PDHB, RAB14, RNF19A, SCPEP1, SPCS2, UBR4, ZNF641

Column: 13555_2024_1298_MOESM1_ESM.pdf-59-Unnamed_1
Genes (18): ARHGEF10L, ATG2A, ATP2B4, ATP6V1F, CYP26B1, LY75, MCM2, MXD1, NKAIN1, POLA2, RORA, SET, SLC6A15, SMAP2, SUGP2, TMEM254, TP73, ZCCHC8

Column: 13555_2024_1298_MOESM1_ESM.pdf-59-Unnamed_3
Genes (12): AQP3, ARF6, AUH, CCND1, CLDND1, MRPL20, NDUFS7, PARVA, SERPINB7, SF3B3, SKIC8, USP9X

Column: 13555_2024_1298_MOESM1_ESM.pdf-60-Unnamed_1
Genes (32): BIRC2, CDKN1A, COX6B1, ELMOD1, EML2, FBXO7, FN1, FZR1, LDLR, MAPRE3, MASP1, MCM3, MCM4, NAPB, NDRG4, NID2, OMD, PARK7, PLVAP, PLXDC2, PMS2, RBBP9, RECQL5, SEC14L5, SNRPD2, STS, SUMO1, TRIM14, VPS29, WBP2, WNT3, ZW10

Column: 13555_2024_1298_MOESM1_ESM.pdf-60-Unnamed_3
Genes (28): ADAR, ADD3, ARHGAP8, ARL1, ARL8B, ATXN10, AUP1, BUB3, CDS2, DSC1, ETFA, LMAN1, LOX, LRIF1, MXRA5, NHP2, PON2, PRIM1, RNF149, SQOR, SSU72, TBL1XR1, TIMM23, TNXB, TRPM6, VAMP8, WTAP, YIPF3

Column: 13555_2024_1298_MOESM1_ESM.pdf-61-Unnamed_1
Genes (17): APLNR, ARMH4, ASAP2, DDX60, EMP1, HERC3, KIF21A, MPP7, NOTCH2, PLIN2, PNPT1, POU2F3, RBMX, RPS27A, RPS6KC1, SERPING1, TMBIM4

Column: 13555_2024_1298_MOESM1_ESM.pdf-61-Unnamed_3
Genes (17): ACTL10, ADRM1, ARL4A, ASB2, BCLAF1, BNIP2, BZW2, EIF2S1, EMC7, FBXW5, GTF3C2, HUWE1, IL20RB, MRPL15, OSGIN2, PLAUR, YIPF5

Column: 13555_2024_1298_MOESM1_ESM.pdf-62-Unnamed_1
Genes (24): ARL6IP1, ATP6AP2, CASP7, CD47, CRTC2, CYB5D1, GABBR1, KALRN, LIN9, LYSMD4, MATCAP1, MFSD8, MT-ND6, NDOR1, NPIPB13, RASSF6, RPS26, SACK1B, TDRKH, THBS2, TOMM40L, TRAPPC9, VPS28, WASHC1

Column: 13555_2024_1298_MOESM1_ESM.pdf-62-Unnamed_3
Genes (20): ACAA2, ARPP19, C9orf78, CAPZB, DNAJA2, ENDOD1, GARS1, GFRA1, MICOS10, PPP1R18, SUGCT, SUMF1, TACC1, TMED4, TMEM179B, TSPYL1, UBE2A, UBTD1, WDR45B, ZNF319

Column: 13555_2024_1298_MOESM1_ESM.pdf-63-Unnamed_3
Genes (12): ABI1, CTNNBIP1, IMP3, LSP1, PTDSS1, RBPJ, RDH11, RNPS1, SDC4, TENM4, TOM1, UBE3B

Column: 13555_2024_1298_MOESM1_ESM.pdf-64-FAAH2
Genes (29): ATP5MG, ATP6V0D1, BRMS1L, CCNI, CDK14, CLK4, CYP2J2, DDX27, EME2, GNE, ICOSLG, LYPLA1, MRPS16, NDUFB8, NUP205, ODF2, PA2G4, PCDH1, PLPP3, PPWD1, RUSC2, SNX17, STRN4, TAGLN, TIMP3, WEE1, ZNF107, ZNF836, ZSWIM1

Column: 13555_2024_1298_MOESM1_ESM.pdf-65-PLEKHA7
Genes (12): ATG9B, GNPNAT1, KRT5, MAB21L3, MTMR6, SLC10A6, TBC1D22B, TNS4, TXN2, ZBTB11, ZFYVE21, ZNF14

Column: 13555_2024_1298_MOESM1_ESM.pdf-66-DDX52
Genes (33): ADGRE2, AKAP10, ATN1, C6orf62, CCNT2, CDC25B, CDC7, COX7B, CSPP1, DEGS1, DNMT1, DSP, DZIP1L, ENPP5, GSDMC, GTF3A, HMBOX1, NCAPG2, NLRP1, NR1D1, PARP8, PLA2G3, PRODH, QPCT, RPL7, RTN4, SEC24A, SH2D3C, TFG, TMSB10, TNFRSF21, TTYH2, UFC1

Column: 13555_2024_1298_MOESM1_ESM.pdf-67-IFIT5
Genes (12): COPS6, CREB3L1, CRLF3, FCHO2, FTH1, KLC2, MTBP, NPIPB4, PNRC2, PROM2, SEPTIN2, ZBTB7B

Column: 13555_2024_1298_MOESM1_ESM.pdf-68-AC009022_1
Genes (23): ASPN, CD24, EPS15L1, ERI1, FEM1C, GGA3, GPRIN2, HES2, KIF3C, LYSMD2, MMP14, NFIC, NOL4L, NPM3, NR6A1, NRBP1, PLD3, QTGAL, RAD54B, RNPEP, S100A2, TGOLN2, TRMT2B

Column: 13555_2024_1298_MOESM1_ESM.pdf-69-ZNF366
Genes (7): CALR, COX7C, NEMP1, OTUB1, POLA1, PPP1R21, USP25

Column: 13555_2024_1298_MOESM1_ESM.pdf-70-SCAND2P
Genes (24): ASNS, BCAR3, CRYBG2, EPHB1, GATAD2A, GIPR, GJA5, HMGXB4, IQGAP1, MARCHF6, MCOLN3, OBSL1, P2RY13, PIDD1, PNPLA6, RELL2, RPL23A, SLC25A13, SPPL2B, SUCLG1, TARS3, TMPO, UBA7, UBE2L3

Column: 13555_2024_1298_MOESM1_ESM.pdf-71-RAB7A
Genes (11): ACTR1A, ACTR3, APEX1, ATXN2L, CDC23, DTX2, EML3, FLT4, KLK14, PYGL, SNAPC1

Column: 13555_2024_1298_MOESM1_ESM.pdf-72-NOD2
Genes (30): ADAP2, APMAP, ARHGAP10, ATG9A, BBS7, BCHE, C19orf47, CBX5, CEP57L1, CTPS2, DSG3, E4F1, GPX4, HERC6, HPSE, KRT16, LIPN, MGAT1, MTRF1, NCKIPSD, NCOA4, PPDPF, PRR14L, RNF19B, SIMC1, SNTB1, VAMP2, VPS8, ZNF180, ZNF761

Column: 13555_2024_1298_MOESM1_ESM.pdf-73-KCTD3
Genes (9): BCL10, CLHC1, DAPK3, KIFBP, NPIPB11, NPNT, PDE12, PNMA8A, VAMP1

Column: 13555_2024_1298_MOESM1_ESM.pdf-74-MORN1
Genes (35): AP4E1, ATP1A1, BHLHE40, CALCOCO2, CCT5, CDC37, CKAP2, CLASP1, DAD1, EDF1, FMO1, GATA3, GJB2, GPX3, HINT3, JAK2, KLC4, LRSAM1, LRWD1, MB21D2, MIEF2, MTMR7, MYCBP2, NFRKB, PAPSS2, PDHB, PLEKHH1, PSMD14, RPS29, SFSWAP, SLC25A22, SNAPC3, TEC, TRIM52, UBR1

Column: 13555_2024_1298_MOESM1_ESM.pdf-75-RPL29P11
Genes (5): ACVR1B, ADA2, KDM2B, PI4K2A, PLEKHM1

Column: 13555_2024_1298_MOESM1_ESM.pdf-76-RELB
Genes (33): ALKBH8, ARHGEF1, BPIFC, C2CD5, C9orf152, CELSR2, CPT1C, CXCR2, DDX39B, EXOC2, FAM222B, FAM91A1, GAK, HIF1A, MAP4K2, MICAL1, NAA80, NEDD8, NFE2L2, PARG, PCBP2, PDIK1L, PLA2G6, PLPPR2, PTPRU, RAD9A, RBM10, SCN4B, SNX19, SPTBN1, SSR4, STIM1, UBLCP1

Column: 13555_2024_1298_MOESM1_ESM.pdf-77-CAPZA1
Genes (7): NDFIP2, NFATC2IP, RACGAP1, SOX15, STOM, TMEM209, WDR43

Column: 13555_2024_1298_MOESM1_ESM.pdf-78-BBS12
Genes (35): ACP1, CCT2, CMTR1, COL4A6, DOT1L, GEMIN5, GRAMD4, HCFC1, KLF16, LYPD2, MACF1, MAN2C1, MAPK6, NAGK, NRBP2, P3H4, PEAR1, PHETA1, POLD1, PSMD6, REXO1, RHCG, RNF6, SEPTIN9, SH3TC1, SPCS1, SUGP1, TAF7L, TEX264, USP50, WDFY3, ZFP36L1, ZFYVE1, ZNF785, ZNF875

Column: 13555_2024_1298_MOESM1_ESM.pdf-79-DDX17
Genes (5): ANKRD36B, CD34, COX7A2, JRK, RNF44

Column: 13555_2024_1298_MOESM1_ESM.pdf-80-GAS5
Genes (37): ACTR8, ARHGEF37, ARHGEF5, ARMC5, ATP6AP1, CAVIN1, CNTN1, CRISP3, CSF2RB, DEPDC1, DGCR6L, FANCI, FGF11, G3BP1, GOLGA7, ISG20L2, ITGA2, KLHL20, LCE6A, LDOC1, LGALS7B, NLRC5, NUP62, PAQR7, PDCD4, PRDM15, PRMT2, PUF60, RPL34, SEC31B, SGSH, SGSM2, SLC25A11, SLC25A25, SLC52A3, ZMYM5, ZNF446

Column: 13555_2024_1298_MOESM1_ESM.pdf-82-REXO5
Genes (35): ARL4A, ATP11A, BEST2, CASP10, CCT6A, CREBZF, DBR1, DDX3X, EPB41, GSTA4, HELZ2, HM13, ID2, ITGB6, KMT5C, LCE1F, LMLN, MMRN1, NBEAL2, NDUFC2, NHP2, PARD6B, PLA2G4C, PMP22, RNASEL, RPS18, SEC61A2, TMSB4X, TNFRSF25, TPD52L2, TRPM4, TTC21B, UBOX5, ZNF567, ZNG1F

Column: 13555_2024_1298_MOESM1_ESM.pdf-84-CLASRP
Genes (34): AGRN, ARHGDIA, C1QBP, CARD9, CCNE2, CCT4, DGCR8, ELOVL7, EXTL2, GLG1, HSPA4, IGFL4, IL2RB, IL36R, KIF24, NAPA, NCS1, OTUD7A, PORCN, RCAN1, RHOC, RPL21, RPL39, SLC7A4, SMC5, STAU2, TAMM41, TMEM143, TNNT2, TRIM26, TSC22D1, ZNF324, ZNF721, ZNF821

Column: 13555_2024_1298_MOESM1_ESM.pdf-86-MSH3
Genes (39): ACTG2, ADCY7, CD37, CD55, CDK17, CENPT, CPSF7, CYTH1, DAB2IP, DDX55, DFFB, ELMO2, FAT1, GDI1, KCNQ4, KLHL9, KRABD3, MAP2, MSMO1, NOP2, PAM, PLEKHG2, PNN, POM121, PRPF40B, PTPRZ1, RBBP4, SELENOT, SERPINF1, SLC25A29, SMARCE1, SORBS3, SUB1, TENT2, TIMM23, TRAPPC12, URGCP, WDR1, ZNF443

Column: 13555_2024_1298_MOESM1_ESM.pdf-88-BAIAP3
Genes (40): ACTMAP, ALPK1, APOL2, CALD1, CAP1, CDKAL1, COIL, DDX19A, DPT, ELN, EMILIN3, EXOC1, FAM135A, GRAMD1C, HEXB, HOXA9, HSPA2, ITGB1BP1, KBTBD7, KCTD4, KIAA1217, KLHDC3, KRTDAP, LMF1, NYNRIN, PALD1, PCDHB5, PCDHGB5, PDCD6, PLEKHH3, PPP1R13L, PTPN3, SBSN, TM9SF2, TNKS2, UBR4, VMP1, VPS54, VTA1, VTI1B

Column: 13555_2024_1298_MOESM1_ESM.pdf-90-NIBAN2
Genes (37): BCAS3, CNOT4, DHFR2, DRC4, DYNC1H1, EHD1, ELMO1, ESD, FBF1, FIS1, FKBP14, GDAP2, GSPT2, IGSF3, ILK, IP6K2, KIFC1, LIN28A, LMTK2, LY6D, N4BP1, NCSTN, NEU2, NOMO3, NPIPB12, POFUT2, RRAGA, SEMA4C, SLC22A23, STK4, STMN3, TBCE, TMEM219, TRAM1, UQCRQ, ZNF296, ZNF345
